Paper: PMC3241684
Gene lists read by software from the paper's tables and supplementary files (Rummagene). Names were converted to human gene symbols, whatever the organism studied; row order is not kept.

Column: pone.0028577.pdf-3-Gene_Symbol
Genes (20): ANKRD1, CCL2, CCN1, CT55, EGR1, FBXW10, FOS, FOSB, GADL1, HOXC10, IGFN1, IL6, ITLN1, JUNB, KY, MAOB, MYC, NR4A3, THBS1, THBS4

Column: pone.0028577.pdf-6-Gene_Symbol
Genes (5): ACTG2, AKR1C2, CCN1, RPE, THBS4

Column: pone.0028577.pdf-9-Gene_Symbol
Genes (5): MT1M, RWDD3, SERPINE1, YIPF7, ZNF780B

Column: pone.0028577.pdf-10-Gene_Symbol
Genes (35): ADAMTS1, ADAMTS4, ANKRD1, B3GNT5, CCL2, CCN1, CH25H, CSRNP1, CXCL2, EGR1, EMP1, FOS, FOSB, GADD45B, HOXC10, IGFN1, IL6, JUNB, KLF4, LBP, LDLR, MT1A, MT1M, MYC, NFIL3, NR4A1, NR4A3, SELE, SERPINE1, SLC2A3, SOCS3, THBD, THBS1, TNFAIP3, ZFP36
